Paper: PMC11286765 (part 8 of 8)
Gene lists read by software from the paper's tables and supplementary files (Rummagene). Names were converted to human gene symbols, whatever the organism studied; row order is not kept.

Column: 41598_2024_68109_MOESM3_ESM.xlsx-Sheet1-Matrisome_Signature
Genes (15): CD109, MATK, SDC2, FAM20C, LPL, GPC4, CTSK, FBP1, SCIN, SPP1, CHI3L1, TIMP3, MMP7, TM4SF19, MMP9

Column: 41598_2024_68109_MOESM3_ESM.xlsx-Sheet1-Angiogenesis
Genes (36): TNFRSF21, POSTN, S100A4, FGFR1, VTN, TIMP1, PDGFA, PRG2, ITGAV, CXCL6, NRP1, APP, OLR1, PGLYRP1, PF4, MSX1, SLCO2A1, APOH, STC1, COL3A1, CCND2, PTK2, LRPAP1, VAV2, KCNJ8, COL5A2, FSTL1, JAG1, LPL, JAG2, VEGFA, SERPINA5, LUM, SPP1, VCAN, THBD
